Paper: PMC6795181
Gene lists read by software from the paper's tables and supplementary files (Rummagene). Names were converted to human gene symbols, whatever the organism studied; row order is not kept.

Column: Table_1.xls-sheet_1-Supplementary_Table_1_Differently_expressed_genes
Caption: in CC and PFC data respectively (|Fold change| > 1.2 and p-value < 0.05, **Supplementary Table S1**)  Click here for additional data file
Genes (1335): MISP LEPR FRG2B OTOS CYP7A1 GSG1L ACTA2 LCT EGR4 DNPH1 PZP PTGDR TGFB3 COX7A1 MT1X KRT75 CATSPER1 ZSCAN10 ACTA1 TCP11L1 PRAP1 TMPRSS4 SAPCD2 CBARP YIPF7 RELB FABP6 LRRC72 PRRG1 C11orf91 NACA CD300LG CBX2 KCNA10 C9 VAMP1 KPLCE ZNF726 HIPK1 NKX2-5 ZBED1 ZNF648 THSD4 NECTIN1 ADGRD2 RGS1 SLC26A7 NR1I3 OR1C1 OR4F15 SLC71A1 KPRP RNF17 DEFA3 OLR1 NACC1 OR6Q1 OR10Z1 FBXO7 PMF1 MCF2L HSPE1-MOB4 SLC2A10 OR5M9 TEDDM1 TGM3 GOLGA8S BBLN ABTB2 FPR1 GPHB5 WDR64 ALPP GRK7 ZNF493 SLC16A9 ZNF581 NR1I2 ZNF768 APLP1 IL1B TVP23C GALR2 FSIP2 NPIPB2 GPR171 VSX2 ZSCAN4 FMOD LPCAT3 ZNF841 ADM CYP4F8 ZNF615 GIMD1 UBA52 TIGD3 GIMAP1-GIMAP5 NAT2 SLC35G3 OR4B1 LIF RRBP1 RANBP3L HYAL2 LOC102723475 SERTAD1 GLIPR1L1 PLCH2 SKAP1 CRABP1 RNPEPL1 ERAP2 FAM131B MYPN NKAIN1 CD1A HOXA11 MFAP3 EGR2 IBA57 HS1BP3 OSGIN1 SERPIND1 HMBS LALBA CTDSPL EPX B3GAT1 MMP19 SCNN1D SESTD1 TEDC1 MMP3 CXCL8 SPSB1 PCDHGC5 CD274 OR10H4 DSPP SARM1 CACNA1H FKBP1C ALS2CL ITIH6 RPS4X MPV17L PRKCD CLDN18 MANBAL ZMYND12 GNLY ORM1 NME1-NME2 AIF1L PUSL1 MMAA CA4 WDR74 CACNA1G GSDMA FSCN3 LINGO3 TSR2 TSSC4 FOXD2 SCAND1 SLC22A6 ALKAL1 KCNRG MS4A15 TRIM6-TRIM34 TRIM49 PPP1R14B SLC22A3 SPIN2B KLF16 BBOX1 PNP BOLA1 MED9 ARG2 RIBC1 STAB1 NUS1 BMP8A ZNF419 PIGG SLC7A3 CLEC11A NOL4L IL20 C5AR1 SPIN4 KRT72 ATOH8 GPR82 SLX9 COL8A1 ITGA8 SLC38A4 HNRNPD ORAI2 SRGN RAB33A SELE CCKBR MYCN FGF22 SLC5A5 JUNB RPUSD1 ZNF622 SPAM1 HAND1 EVPL TMEM278 SOAT2 TDRD15 CENPX GFUS NEB BTG2 RGCC NRARP CHST14 ARMC12 ANGPTL6 KRT86 ITPRIP ADH1B TSC22D3 GNRHR CSF3 SPESP1 OR52M1 RPS15 RPL23A GDF2 CHRNG ESS2 FBLL1 ACTRT2 SLC6A13 OR51F2 EIF5AL1 TUBB1 SLC28A1 GJB7 MCM10 SPAAR GADL1 IL11 SIGLEC14 ISG20L2 TM4SF4 ANHX RNF223 HOXB13 MAGEB16 LAD1 IL10RA DHCR7 GRIN3B OR5AS1 IRF1 EMX2 USP29 ZNF517 TSPAN2 MT1E ENTHD1 SPATA31D1 ACADL KANK2 CAAP1 OR4C3 SHB NEBL MPV17L2 CER1 CLDN14 SERPINC1 GBX1 APOLD1 NLRP5 OR2A1 OR10A5 SLC13A3 DEPDC1B CDHR4 CCNQ POU2F3 E2F1 OR4F21 CNGA1 ZC3H11A PCDHGA12 TDRD10 UBASH3A DHCR24 PLBD2 ZNF550 AKAP3 INF2 KRTAP5-9 ZNF133 VDR MMP13 GPR34 LZTS1 POLE ARRDC2 CDKN2AIP CEBPD EXD2 ELAVL1 TYR GPR101 SRCIN1 CCDC7 CRYBB1 CNR2 ECM2 LXN SCGB2A1 ADAD1 ICAM3 OPRL1 SPATA2L SPIN1 DCST1 HESX1 SCAMP5 PRAMEF14 DUSP2 PSMD9 CSN3 SKA3 C10orf53 UMODL1 PGK2 SRPRB DSP SIGLEC12 SHROOM4 COL11A2 CLEC2D BNC2 CCDC185 SP5 PCP2 BORCS6 PCDHGA1 MGRN1 ASCL5 ZSWIM4 MLKL DPEP2NB ANKRD33 SNAPC1 GJA3 SLAMF1 CXCR4 PFDN5 JDP2 H2BC12L LRRC63 EGR1 OXGR1 MS4A8 FAM180B FGA SPATA31D4 RELL2 NGEF ZNF91 RPS20 XRCC3 HSPA6 GTSF1L VGF LAMB4 PTGER3 OR6C70 ABHD14B PRR36 CDK11A PRPS1L1 INPP5F PRR9 PDPR GNG2 C3orf85 ALPK3 CASKIN2 FAM24B CHODL LAX1 FXYD6-FXYD2 STK40 TRAT1 SH2B3 ZNF514 PLSCR4 EFCAB13 CASP2 ADRA2B RPS16 GASK1A KRT6B ETDB SLC6A16 BMPR1B RGS13 ARHGEF10 ADRB3 KCNK3 SSTR5 GABRQ DNAJB7 SCGB1C1 SCGN ADAP1 MYL5 VNN2 CH25H SH2D6 MUSTN1 MATR3 TIGD4 CFAP97D1 PLA2R1 DNAH10 ATF3 IGFBP3 DLGAP3 GDF15 GPR132 C19orf73 CHURC1 DDIT4L RNF126 PAK4 DNAI3 PLIN1 MEI4 OR5H6 PRDM2 FBXW4 ZNF555 KRT33B NPAS4 CCL2 INSL6 DAW1 SMIM21 FAM237B CDKN1A SIGLEC6 PANX2 ZNF260 NFKBID SOS1 RPS6 CALCB NYX PRDM1 TM7SF2 CPLX1 YY2 SLC18A1 GMPR MLPH HTR3D OR5H1 KRT2 PLCXD1 TTC24 PAX4 CA1 HRG TAS1R2 NXPH4 CD3G NLRP2 SLC26A2 BTBD6 LRG1 THBS2 FSCN1 TAS2R10 RAC3 C1orf116 PLA2G4D ART5 RBP3 TAS2R60 KLRG1 ZNF559 IQCE PLAUR CREB3 PIAS2 FOXN4 OR2M3 HSPA1B CAMK2B IL18BP DBNDD1 RRS1 UBTFL1 RTN4R CYB561D2 BCL6B CS SEPTIN4 CEMIP ACP3 IGSF9B TINAGL1 H2AC20 PXT1 OR1A2 ZNF580 KRTAP19-3 FGR PLVAP ARID5A OR11H2 RWDD2B USP17L2 MACROD1 EEF1A1 KRT3 CDC34 UGT1A7 CHAC1 AHRR MAGEB6B PUS7L PKMYT1 ALDH8A1 SLC16A3 RXFP4 CRAMP1 GPR50 CCDC27 TKTL2 FAM228A SCN3B H2BC3 DEFA1B RPL36A CCL8 UCP2 MRPS2 ZNF593 MYBPC1 FBXL14 ALOX5 AADACL3 CSRNP1 KREMEN2 IGFBP1 STRIT1 SLC6A20 DUSP1 CNTD1 ADAMTS8 LPL OR3A2 CHURC1-FNTB ITGAX FCGBP OIT3 PASD1 EMG1 CRIP1 IL2RB TBC1D10A NLGN3 MCHR1 CREB1 KRTAP5-6 ACSM2B PRR23C LILRA6 GPR19 REM2 SNAI3 UVSSA TNFAIP3 EEFSEC C10orf71 SCRT1 MMP9 ANGPTL3 CYB5B CDT1 XIRP2 JUN MYO1A HYAL4 CHRM4 AGXT ESPL1 PRSS21 CRISP3 TEX9 NPBWR2 CCDC134 FAM174C WNT7A HSPA1A GARIN3 CPN1 MT1F CNGA2 TREML4 LARP6 DAPL1 BCOR BAG3 MRM1 APOA2 IER2 KLHL6 FOXD4 ECI1 GOLGA8H CXCL13 ISG20 UGT2B4 NUDT8 ATP5F1D CD80 OR3A3 OR11H4 RBPMS DRD3 CASKIN1 UBL4B FKRP APCDD1L TSLP TTI2 CYP17A1 TEN1 APOL1 DPEP1 MARCO MEPCE TEX44 INPP5D JMJD6 SIGLEC5 DNAJC22 CCDC17 SPOCD1 FERMT3 S100A2 PPP2R3B C2orf81 IER5 PTGER4 CDH16 POTEC PVR ADGRG7 GDF6 SEMA5B RPL36AL KRTAP12-3 ZNF687 OR6C76 ZNF664 SGF29 AHSP GRAMD1C MME IPO13 SLC25A1 FGGY KLRG2 SLC6A6 RPS23 RIPOR3 SOHLH1 MATN1 PARP15 MYLIP CYP24A1 RHBDL3 HHLA2 HYAL3 TNNT3 PCDHGB3 CFH BNC1 BSPRY NFKBIB KRT84 RELT XKR5 CCL24 FBXO39 FAM43B HBEGF GDA IFT27 ZNG1E ERF FAM209B OR52A1 H3C15 SLC6A5 CST9L REG3A LOC102724652 SH2D2A PIERCE1 ASCL2 UBQLNL CHAT ZIC5 RPL17 PEAK3 OR5AU1 RNF122 RMI1 SGO1 ZFAND2A UGT1A1 GH1 NUDT16L1 TAB3 ZNF706 VN1R4 UBXN6 SRP9 MATN4 PTGS2 TM4SF19 SERPINA4 SOWAHB TXNRD2 SBSPON PPP1R3E NAP1L1 GPR18 TAS2R30 IFITM5 PKD1L3 PTGFR UBE2S KATNBL1 LRIT1 MS4A2 NPPC RTL8A CORO7 MCOLN1 PIM3 DLL4 TRIM77 KRTAP13-2 NPPA TTC3 YOD1 TAS2R39 ONECUT2 TMEM160 HROB DLX1 LHCGR NHLH2 CXCL1 ZBTB7C LRRC17 NRK GTSF1 SLC36A3 MAP2K5 QRFP MMS22L INSRR FOXI2 TLX2 CTCFL TGM5 PINX1 PCDHGA3 GAL3ST2 RAD50 GP5 AGO3 TESMIN NFE2L1 C4orf54 PRAG1 FOXL1 NKRF IFITM2 ACTRT3 AQP1 OR2M4 LIPN CASTOR1 LRFN4 GCG MT1G F2RL3 DIAPH3 PPARA DNAH8 RASIP1 KAZALD1 KRTAP19-8 SLC9A2 LTF STRA6 CXCR5 MAGEB1 MGST2 CTAGE9 AQP5 PWP2 IFNE IL36B SMIM30 RPL32 VSIG2 KCNJ1 RPLP2 PIGQ MOGAT3 G0S2 STRN4 SMTNL2 BAALC NAALADL1 TMT1A BOLA2-SMG1P6 SMIM31 XDH DCAF15 TNFRSF11B TOMM6 LCN10 SNAI1 ZACN SMAGP EBLN1 CEACAM16 HR NR4A1 ZP1 CALHM3 CCDC42 H2AJ KASH5 SLC35C1 SYVN1 KRTAP4-4 IER5L ABHD12B ADH7 POU6F2 RARA CCDC144A KLHDC8A SERPING1 CCL3 UGT1A6 PSKH2 IRAK1 ADAMTS1 EPOR SACK1D DEDD2 OR5F1 ADAMTS2 ECH1 CCDC73 CDC20 MYBPH MAJIN KLF14 BMP4 CDYL PRRG2 TCHHL1 SLC10A1 SRSF9 SH3RF2 HOXB6 CRLS1 C7 SEMA4D RDH8 INTS3 GPRC5D LILRB2 INSL5 CBX3 LRRC10B SCRT2 RESP18 TMPRSS15 SLC44A3 ZNF780B KCNK4 GPR6 TRAIP KIF19 B3GNT4 CSH1 HK2 TBC1D28 CASS4 LY6E LRTM3 ANKRD52 SYNGR4 SPMAP2 LY6D VEGFA TAS1R1 PLK3 SACK1F B3GNT7 UGT1A10 ZNF439 RPL21 SSTR1 COL10A1 KSR2 DAZL GADD45B KLHL31 OR5D16 INSIG2 LOXL2 DAGLA LAMC2 PLAC1 FOSB IRX5 ATP6V0E2 ZNF678 ALPG HOMER3 OSR1 SCP2D1 MT1M TNFRSF12A JMJD4 TMEM239 TXNDC5 C17orf107 HORMAD1 FNTB FOXC2 ARHGEF5 LRRIQ3 MMP10 CPA2 SLC25A45 FLG2 RTL9 RPS5 SDR42E1 OR52L1 MRGPRD TTYH2 MAP6D1 CCL4 H3C1 NR0B1 SLC17A9 CIDEC GPR3 AKAP14 FOXE1 IGF2BP1 GNB1L ZFP36 NUTM2D ZNF267 ANKRD30A SPATA32 TGIF2LX SLPI NPSR1 TEF MAFF ZC3H12A CALML3 FNDC1 FAM3A DKK4 ZNF143 IL7R GEM PYM1 MGAM2 OR10A6 KRABD5 TM4SF1 ZNF653 RPL7 SLC13A4 CCN1 OR51D1 MIDN KCNH2 ITPRIPL1 FOXD1 TMEM174 YIPF6 PRRT4 USP2 NTN5 PPP1R15A ESCO2 RPL10L KANTR SAXO2 OR9G4 INSM2 PRTN3 SIGLEC9 GPR107 VENTX GRB2 TRIM42 ADGRE1 HOXD13 RDH12 IL36R CLP1 KLHL25 OR5K3 MID1IP1 RSKR POU2AF3 CXCL10 MUC5B NOCT THBD CASP14 PRDM6 COL1A2 NR5A2 OR8B3 EFEMP1 DNAAF4 CDC37 OSM OR2T12 CCDC83 STON1-GTF2A1L E2F7 BHLHA15 CABS1 PRG2 HSPH1 CNIH2 B4GALT1 SPTLC3 ZNF786 HSFX3 DPH6 SEMA4A BHMT2 RHOH SLC25A25 CD69 CRIP3 NFKBIZ KRT14 FAM222A NECAB3 SAGE1 RPS6KA4 FBLN2 SLC30A8 TPBG OXCT2 MICB GGN KCNE1 RASAL1 KCNJ4 TXNDC2 RRAD OPTC BCL2A1 POC1A FLRT1 OR2T34 ABCB5 TMEM260 STIMATE-MUSTN1 HOXA2 METRN HEMGN TMEM108 FKBP6 USP17L5 OPN1SW CRYZ BPIFB1 OGN PTH1R WDR18 MST1R MYH1 SMIM29 ARHGEF2 DEFA1 HOXA4 SERPINH1 MS4A10 PLSCR3 SPHK1 OR7A5 DUSP5 TKTL1 H3-7 ZNF329 SOX14 MUC16 LRRC2 NACAD GTF2H4 SKOR2 OR6N1 ZSCAN32 HSH2D RIDA LAPTM4B CCIN TUBB3 SLC25A40 MC4R SLC35A3 SLC47A1 OR56A5 SERHL2 MOB2 DPYSL5 RANBP17 SOCS2 CLCA1 BPIFA3 ZNF382 OTOP1 GSE1 RPS27A ZIC2 NEDD9 A2ML1 CLEC17A SERINC2 OR6K2 OR2A42 LRRC15 SLC7A2 DMRTC2 ERVV-1 AGTR2 ADPRHL1 FAM110D SORCS2 TBL1XR1 ACKR4 OR2L5 OR52E2 RAB40C UBQLN3 CDC50B RLN2 SLC17A6 OR2M2 CXCL2 UMOD DPYSL4 C10orf95 TMOD4 OR2M7 SCML1 TRIM55 GOLGA6L1 BATF3 MOCOS CHRNA1 ITPKC SSR2 CERS1 BTN1A1 ZNF30 FASN SAP30 RGS16 RAB41 SLC22A8 SLC7A11 KDM4F IL6 AFM AATF FRA10AC1 LRRC75A TOPAZ1 TUBAL3 DCAF8L1 CNTN6 ADIRF RAD54B PRDM13 ATP12A CCDC124 DEFB127 YBX2 CTLA4 SPON2 LDLR KLF6 ADCYAP1R1 CYP3A43 SOSTDC1 CYP2S1 LRRC19 CFHR5 MFSD2A ISLR PDE6B CSNK1G2 NAPRT VGLL2 CKAP2L CRB3 SEC14L6 CXADR NACA2 HNF1B TAS2R38 LGALSL FAM86B2 ACTL8 DTNB MSGN1 TBXA2R CLDN19 KNCN TRAPPC6B ITGAD FOS XIAP DUOXA2 ZIC4 ARSF ZBTB7B RGS3 SERPINE1 ADAM29 OR10H1 FABP3 ACTN3 PYHIN1 MUC13 KCNJ14 TRIM43 RPL41 NCOA7 SPEF1 SCARA5 ABCC9 RND1 TMEM41B ZNF785 GCM1 POLR3D ZNF69 PBOV1 IL18 FAM170A ADIPOQ CHMP2B PRORP C17orf78 ABHD1 RAX2 PRSS56 METAP1 RCC1 C8A EDN1 CEACAM3 SLC16A12 LRRIQ4 ICOS RSPH10B2 RPL4 DNAJB1 IL17F MUC17 OR8G1 KLHDC7A PATE1 MAP1LC3B2 SH3PXD2B RPL10A RPL37A MSMP CAPN13 SMIM35 FASLG GARIN6 ZNF324B FAM78A GRAMD2A NFKB2 SOCS3 HBA1 CDC42SE1 XIRP1 ROMO1 MEPE SACK1B MAP2K3 NCF1 ZCCHC10

Column: Table_4.xls-Sheet1-Supplementary_Table_4_1714_genes_from_WGS_dataset
Caption: processes of gene ontology (GO-BP) critical to major functions for both sets (Figure 2, **Supplementary Table S4**)  Click here for additional data file
Genes (1688): SLC45A2 APBB1IP IFT52 F10 ZNF528 PHF21A MASP2 CLASP2 DENND1B ATP6V1A ARHGEF7 TPO PITPNC1 ZFAND2A PTPRA MTIF3 REV1 FRAS1 CMC1 TBC1D1 FMN1 STAU2 ANKRD11 ITGBL1 CADPS PTPDC1 ANO2 TPTE2 DYRK3 MED13 FAM8A1 TCF7L1 ATP2B3 RGPD8 ANKRD30B TBC1D16 MYO5A DENND4A ANK2 WASF1 CELA3A OPRM1 TENM2 PLA2R1 LRRC8E STX6 ACOT2 STARD8 LMF1 EEF2K PLGLB2 OR4A15 ALDH1A2 GRK5 DPY19L2 ZNF726 CERS4 ABI1 GRK3 MTMR7 ELL2 FMNL2 NAF1 CDH8 RHBDL1 UNC13C SIKE1 AHRR PKN1 SKA3 MALRD1 PSD3 CADM1 BPGM ELOVL5 BAGE3 TCAF2 TNFRSF10B RAB27A EVA1C TXLNB RGS7 C6 SRPK2 ATP6V1D EFCAB12 CST1 CFAP221 SGCD SIRAL2 CT45A1 AMZ1 WWC1 C18orf32 FOXJ3 FKBP5 PIEZO2 RP1 SHC3 FCGR3A SPAG17 MCM8 ABCC6 TULP4 KCNIP1 PDSS1 AVL9 ACBD6 OGFOD3 ZNF274 ARHGEF18 ABCB5 IQSEC1 SPACA9 KCNMA1 GCSH ARHGEF26 WDR45B RASGEF1C ETV6 CHFR GSTT2B EPSTI1 ZFR LARP4 SCML4 DIRAS1 KDM4B LRRN1 TRAPPC9 ADCY1 CDC34 GAK HORMAD1 HSDL2 SCAPER NSUN6 COQ8A WRAP73 GNPDA1 GRM7 ARF4 VIT HNRNPCL2 NUP93 OAZ2 TNFRSF10A ELOVL6 GAGE12I CSGALNACT1 ALPK2 PROSER2 SFMBT1 ECRG4 ZNF681 FMN2 SNX3 NLGN4X PDE4B TNNI3K SEMA3E RC3H1 TBCE ANKRD27 MRM3 GET4 MYMK MPHOSPH8 CTNNA2 ARHGEF12 ZNF735 PRAMEF15 ESCO2 SRGAP2C ITGA1 ARHGAP20 TYW1 CCDC73 WARS1 DHRS4 GALNT9 RNASET2 LTBP1 CLCN5 QTGAL BLM PARD3B BAGE5 NBPF20 NDFIP2 MICU3 TMPRSS15 WNK1 RAD51B EYA1 SERPINB3 WDPCP ZNF835 TNFRSF10C BAGE DIP2C A2ML1 TRPM3 PDLIM3 ZFYVE28 CLCNKB OR13C2 ANTXR2 ACSM2A ZSCAN18 ALG1L2 KCNJ12 FAIM2 CREBBP PTPRU KIFAP3 PCDH15 ZFAT NDRG2 ANKFN1 TAF2 KLF13 CYP2E1 ANO3 CBX3 ATP8B1 KIAA1217 CDK7 CDH13 PTPRN2 SAMD11 SPDYE16 IARS2 EYS TPCN1 SPANXA2 PPIL6 IDO2 MAPK10 RBFOX2 MAGEB3 PDLIM7 EIF5AL1 HMGCL HERPUD2 MMS19 NOCT OR2T34 GASK1A DENND2C VPS53 DCLK1 TMEM38B RCSD1 DCC NDFIP1 TP73 DVL3 WAC RRAS2 SEH1L CACNG8 SSBP2 CDH7 TP63 GRM4 CFHR3 PGCKA1 FANCA AFF1 RPSA2 PRP4K TMEM41B FAM110D C4BPA POLR1A NSMCE2 VMP1 SIRPB1 OXR1 SGIP1 MYO7B PKHD1 FGF14 KATNBL1 NUGGC MED12L SLC1A1 SGCZ PIK3C3 UPK3B PSPC1 AFDN RFX3 TMEM132C SLC12A7 PRR5-ARHGAP8 EPHB1 CACNG7 RYR2 KCNAB2 MTBP KLRC2 XKR4 RASA3 RAB3C VPS45 ZNF518A RNF144B IGFL3 ARFGEF2 PBRM1 AGBL4 PRPSAP2 EEIG2 REDIC1 SLC9A2 NKAIN3 SHROOM3 FCGBP PLD5 WBP1L GPHRA PATE3 USP20 LGI1 DSE BCAR3 NFIA RFPL4A POTEG PCSK5 RSRC2 APTX NALF1 TXNRD2 SLC4A8 ACTN1 AMDHD1 ZNF320 ESR1 ACVR1C ANKRD28 CTSH ASH1L CHD1L SBK2 TSNARE1 SNTB1 ASB7 NCAM1 HHLA2 VIPAS39 ENTREP2 DCDC2 ANGPT1 DIP2B NRG3 ZNF888 HEATR5A ANP32E RNF115 CDH15 TCOF1 SLC25A37 CSF2RA CNTN1 CRYBG1 GARIN1A NRG1 LHFPL3 MAPK8IP2 ARMS2 NBPF9 TNKS ANKS1A FAM25C CNTN4 TRAPPC2L TXNRD3 DNAJC13 ZNF74 CYP4Z1 POTEB PCBP3 FREM2 TMEM120B BCL11A MBP TIFA CELA3B IFNA10 CPN2 INPP5A CDK11A MEI1 SUCLG2 SHC2 SPATA31A1 ADARB2 RUNDC3B ANO9 ANKRD18B AP1AR GIP FRMD4A KLRC1 SNX6 NHS BPTF DMXL2 SUMF1 LPP ADAP1 NPIPA7 GRTP1 DEAF1 HRG NME7 ZNF431 N4BP2 GOLGA6L2 PIAS1 C1orf159 PIBF1 PRAMEF27 IL1RAPL2 SLC67A1 ZNF761 PFKP HDAC3 ADGRL3 RIMS2 ANKRD30BL TMEM170B ICA1 SACM1L PCGF5 LRP1B SORCS3 CCZ1 KIAA0825 BPHL RIMBP2 DEUP1 PRKN PSME4 CHORDC1 BCAS1 DYM DRAM1 XYLT2 SLC25A24 IKBKB AMZ2 HAPLN1 YEATS2 DIP2A TBC1D3H DEFB131B CACNG2 CNTNAP2 STC2 CFAP74 GALNTL6 GMPS ADK GYPE LOXL3 CALY ARID3C COL23A1 GRIK2 ZNF727 NIBAN1 TMEM243 CCDC60 TRIM69 SEMA6A ABO POTEM CNN2 PGM5 MAGI3 JAG2 MCUB FCGR2C MARCO FAM185A DCAF6 ZNF383 SORBS1 PAN3 COL4A6 SLC12A8 ZNF124 KAZN PTGER2 AGO1 UBE3D PLCL2 OR6C3 ARMC1 GUCY1A2 TBC1D3L CLTB ERICH2 RSRC1 PHF20 CLIC5 USH2A NAALADL2 CDKAL1 CLPS LRRC69 RABGAP1L ARAP3 BMPR2 KCND2 CCDC91 ZNF711 CYP2A6 ZNF346 ME3 ZNF275 SVOPL NOS2 RNF212 NBPF19 ZNG1F FYTTD1 NDST4 POTEB2 ABCC5 PCDH12 ZNF717 NIPA2 ANKRD33B SDK2 AMPH ABCB1 KLHL15 TBC1D5 ROBO1 AFF3 GAGE7 SLC1A2 ACAP3 BAGE4 CAP2 ACSM3 KLF8 RBMS3 PEX5 XCL1 IRS2 TBC1D3I BAIAP2 TAFA5 ALPK1 TIAM1 PLIN4 OCRL GLIS3 CNTNAP4 PLCXD3 SLC16A13 TBC1D3D CHD5 PLXNC1 CNTNAP5 SCAP PTPRF VAMP7 KALRN MECOM ZNF7 DEFB130A KCNJ6 SNX25 CCDC15 ZNF534 TMEM242 ST6GAL1 FRYL RGPD1 HDAC4 EHMT1 PCDH1 DGCR2 PALM CDRT15 CEP131 OLFM3 ATMIN BCAS3 STON1 CACNA1B SLC9B1 PIK3CB PLEKHM3 TMEM225B TSGA10 CFDP1 ARSB TPK1 SGSM3 PKD1L2 OS9 CT45A10 PABPC1 F2 XPR1 CYP4F12 MBD4 ZNF57 GOLM1 ANKRD55 MPP4 KDM4E NLGN1 ALMS1 FOXD4L6 PPP2R5E TBC1D22A CPNE7 WWC2 STON2 CYP11B1 PPP2R2D SENP7 TTC29 EGFR PECAM1 DYNC2I1 SLCO4A1 CERS3 PASD1 KMT2C ENAH LINS1 SLC44A5 SYNM HSPE1-MOB4 SHCBP1 ADGRL4 ADSS1 RNF145 CACNA2D3 ZNF714 MACROD2 CFHR4 WWOX WWP2 CPSF1 TBC1D3G CNTNAP3B KRTAP5-5 TCF25 SMC1B PRKCA ATP9B NCS1 SH3BP2 NBPF14 CNTN5 DOCK1 BCAR1 TRIM74 ATRNL1 FCGR3B KANSL1 TRIR CASTOR2 RGPD4 SCN11A MBD3 MMP2 HEPN1 DDX6 SV2C FAM131C PADI4 ZNF391 PDLIM5 MTUS2 ZFAND4 UTRN SRSF10 IDI1 CEP72 NTSR1 PALM2AKAP2 ZNF695 DNAH8 ABRAXAS2 CSNK1G1 SYT1 ANKLE2 DEFB106A PPM1H ZC3H12C SPTA1 ZNF765-ZNF761 NDUFA10 UIMC1 PIAS4 CD38 PTPRJ RBPMS PKHD1L1 SPPL3 KEAP1 RFPL4AL1 TIAM2 MAD1L1 AGPS SUGCT IL1RAPL1 EBF1 SPANXA1 ARID4B CRLF2 ALDH3A2 CT45A3 EFNA5 PFKFB3 PLAC1 DCAKD FAM25G IL2RA INO80 GINM1 VRK1 AGAP9 NCOR2 SEC14L5 CADM2 VAV2 WDR25 THRAP3 TRIM54 ADAMTSL3 PPP2R5A MYBL2 SZT2 GSPT1 MUC5AC TDRD9 RAD54L ANAPC1 TBC1D9B PRAMEF14 TMEM63C USP51 ADGB SEL1L2 ANKRD12 DDAH1 USP45 NCAM2 RAB37 MICB PCDH11Y CUX1 GRIA2 SIPA1L3 MSI2 HEBP1 LSG1 JMY COL22A1 DNAH14 FAM86B1 HSD17B14 ATXN7L1 SLC9D1 CUX2 UNC13A PLSCR2 C1R TRPM2 HIGD1A ZNF385B SH3BP4 CEL P3H2 CHRNA7 SRGAP2 ZNF669 CPNE5 ZMIZ1 BOP1 CHST9 HELZ2 TOX2 EXD3 SPINK5 SLC10A7 RCC1L ZNG1E SCMH1 STK38L SMAD3 ZNF880 TWIST2 PTCH1 SYNDIG1 PSG2 ANKRD36 NSMF P2RY8 POU4F2 ZNF543 NINL NCALD GLIS1 ZNF765 MSH3 RHOJ CAMKK1 CAMK1D ZP3 WASF2 SMAP1 GABRG3 NBDY C17orf58 CEP20 GAGE6 ROR2 ZNF560 ASTN2 NEGR1 PANX1 MOXD1 KLHL32 XIRP2 CAB39L PYGL CPNE4 RPIA ZNF492 SERAC1 AGAP4 PADI1 UMODL1 PRODH CIITA HPD MYT1L NTM MGAT4C ALPP SLIT3 LMNB2 NUP210 NBPF12 CFAP99 SUPT3H DLGAP1 PSG5 GSTT2 DPP6 CARMIL1 ABCG1 PRAMEF18 CMIP LINGO2 ADAM12 DACT2 CYTL1 GZMB ZNF143 MMP20 FREM3 DARS2 PDE1C MITF ATP8A2 OLA1 PPP1R13L ITGB6 RASSF5 RASGRP4 DCLK2 LONP2 OR5H15 PRAMEF19 GP1BB LRRC49 ERBIN RBFOX3 RIPOR2 CAPN15 SHANK2 THSD4 ANO1 NOTCH3 RSPH14 GMDS PDIA5 ITPR2 ISY1-RAB43 LRRK1 HP MANSC1 PDZD2 TACC2 PRKG1 RABEP1 AFAP1L2 ARHGAP8 PPP6R3 CEP63 DNAH7 PPP1R12B TKFC TMEM114 CD99 PTPRD CNOT1 CDK11B CCDC57 ZNF16 IQGAP3 GPRC5A MYO9A SMYD3 TJP2 BCAS4 RNASEH2B PTBP3 PRIM2 KHDRBS2 DOCK5 GTF2IRD2 IARS1 ZNF257 ZSCAN5A GRXCR1 BSN ZNF483 SOCS6 MYRFL MAML2 SMOX GPR149 ZGRF1 TMEM192 SLC35F3 LRP4 PTPN2 ZNF705B PRAMEF4 PIGU CCZ1B POPDC1 NTRK2 TLCD5 KLHL29 MLLT3 GRIN3A COG4 PRPF3 SHISA6 SYT14 POLR3E SLA2 TMEM8B DAB1 EIF4ENIF1 MCCC2 DBH CFAP206 PSG6 ADTRP EIPR1 MRC1 ADAM2 ASB9 ATP11A ZNF670 POMT1 CNNM2 KCP ODF4 KNDC1 BCL2L1 CD24 TEX36 MUC5B SLC9A3 MAST2 DOCK7 ATP6AP2 MUC12 PTGR1 LRRTM4 FAM78B SEMA3A STK32A ADIPOR2 MAOB ST8SIA1 DCDC2C BICRAL SORCS2 MARCKSL1 GPC6 ZNF99 PIK3R6 SH3RF3 SDHA ZNF415 RNFT2 SLC66A2 TAOK3 GRB2 SGSM1 NUCKS1 RBFOX1 SMOC2 SCG5 ADGRB3 COL27A1 MGAT5B GPC5 SLC14A2 SLC4A5 CLIC4 NXN FNDC1 BASP1 HMGCLL1 CAMTA1 HCN1 PSMD1 KLK7 HDHD5 ANKMY1 PPP6C DYSF CDH4 BCL2L14 MEF2C CES4A MUC19 PRKAR1B BFSP2 PAPPA2 ADARB1 ALDH1A3 CLIP2 ZNF713 CCDC175 RHOT2 NPIPB11 RNF44 TANGO6 CTPS2 STAT3 HPSE2 PXK ABTB2 PID1 IFT122 CCDC13 ZNF98 CD8B WDFY4 CYP4F3 FAM53A LRRC27 PDGFD FMR1 GZMA TMCC1 VEZF1 TPD52 MAMLD1 PCNX1 TAS2R31 PITRM1 PEX3 RREB1 CYP11B2 ARHGAP24 SLCO1C1 STON1-GTF2A1L ZC3HAV1 MB21D2 ENTREP1 FAM174B OTUD7A RNF17 ERBB4 TSHR NUBPL WWTR1 SCFD2 MUC4 DTX2 SLC16A12 IMMP2L TPH2 RAB22A CD5 NPHP1 AGPAT5 SPTLC2 ZNF609 EIF3A PTPRQ HEPACAM SSX1 PSG11 MALT1 ARHGAP42 TMC2 VSTM4 CCNY IFNA7 GRID2 SNTG1 IGF1R FRMD4B MGA ABCC1 POTEC PLPPR3 ADAMTS6 PRDM6 COX10 ATP2B2 QKI CLSTN2 NCBP3 ATP10A ACSL3 IPCEF1 PLCH1 RNLS ABHD12B CSMD1 CECR2 NBPF26 CDK5RAP2 PPP4R3B POMZP3 GNA12 GPR156 MYO1D RNF216 OR5H14 APBA2 CACNA2D2 WDR17 SCGB2A2 PABPN1L CAMKMT KANK1 F13A1 SGK1 XRN2 ZDHHC11B PLXDC2 ZDHHC13 MYCT1 NT5M WASHC2C LMTK1 EXOC2 PDE4DIP NFIX USP17L2 PCCB PSG9 BICDL1 GRIK3 TEP1 CFAP61 OR7A17 PGBD5 SBF2 ZNF705D ZNF493 KCNH7 YTHDC2 KIAA1614 SPANXC FAM86B2 MLPH TERB1 MAML3 EPHX1 SYT17 SYT9 INTU NUTM2G RPL17 CTBP1 CDK19 RAB43 EEF1AKMT1 SLC25A6 STARD7 PGM2L1 EPG5 NPIPA8 SYCE1 FGF12 NCEH1 UBE2E3 LPA GAGE12F MYOM2 IL9R EXOC3 GABBR2 TTC34 MYOC AKAP6 MICAL2 SPATC1 MLH1 ZNF208 MON2 HCAR2 MAP3K13 SAMD12 DEFB106B CACNB2 MBD3L2 GYPB PPP1R1C ZBTB20 ZNF92 DIAPH2 RIMS1 RNF14 MEGF9 UTP20 GSTA1 BOK NRXN3 ANK3 B4GALNT3 TBC1D3B TOX4 ENDOD1 NBPF10 RGPD5 DNAH3 MLIP TUSC3 CUL4A RAB7B DGKB ADAM18 PHKA1 PSG4 NGEF SPATC1L NRP1 HGD RPTOR ABCA1 LMOD2 IQCJ-SCHIP1 RHCE TMEM131 ABLIM2 KCNQ5 BANP KIF2A GAGE12D CAPN11 ARHGAP11B TAX1BP1 ADPRHL1 BBS9 ATP6V0A4 DMD LRMDA HTR2C KIF1A WDR91 GAGE5 RNF169 NOL4 TNS1 TRPM1 WIPF2 HKDC1 TMEM132D ERP44 GYPA NALCN WRN GTF2I NPNT NRXN1 MCC ART3 RDH12 LRP2 ABAT PDE12 PKP1 MRPL42 RAB11FIP4 KLHL2 KCNH5 THAP4 DLG2 OPRL1 DCDC1 GBA3 LINGO1 ZNF718 ITGA4 GALNT11 METTL21A CCND3 ZNF516 CAMK4 CRPPA ERICH1 MCF2L DRD3 VCF1 IL34 FAM20C SPOCK3 TCERG1L RB1 STKLD1 ZNF665 NAT8 CFHR1 PITPNA PRAMEF13 MCTP1 CDA CNOT10 UGT2B7 GNAL CD163L1 ZNF804B FLI1 SNX24 SEMA3C SLC35E2B PRAMEF10 WDR41 PLGLB1 CALN1 SLC12A1 SCRN3 HDAC9 SYT16 SHISA9 PHF21B NKAIN2 SOX6 PDIA6 BMPR1B MDGA1 FAT3 UNKL ADCY2 SOX5 CHST6 LRRK2 CASP8 SHROOM2 RBMS1 RELL2 AAGAB DHX57 SLC13A3 SLC2A14 CFAP57 TAF3 RBM33 NOS1AP TRPS1 SERPINB7 CCDC138 SLIT2 EXOC4 AP3D1 TARP EXOC6 PSG8 POTEI CEACAM3 ABR ZFP64 TJP3 PPP1R26 GTPBP6 PASK ESRRB ADAMTS3 DIS3L2 CCDC192 ECSCR RGS17 TMEM50A PRR7 FCHSD1 SPRY3 TRHDE TUBGCP2 PCGF3 RPH3AL CCDC117 PDZRN4 C6orf15 ACOT1 PCCA DMPK KLK10 DLGAP4 KCNIP4 AP3B1 SPPL2B ZNF362 CLPSL1 OR4A16 MR1 BMPR1A PARD3 PDE3B SCN3A ZNF536 DPP10 RARB LGALS9 MAGI2 CEMIP MAGT1 ATP12A ZNF729 CROCC2 GNS GAGE4 AGRN FBXL13 UCKL1 TTL ZDHHC11 GZMH PPP1R12C CAPN8 CRIM1 BANK1 MAPKAP1 SHOX GANC LRRC4C CCSER1 FANCC NBPF8 TDG ZNF71 BDNF CCDC7 ZNF723 PCDH7 CCDC171 CRLF3 SIK3 RHD MUC6 SP100 UGGT2 TRA2B RELN GPHRB CDK12 CFAP46 SDK1 HMGCR STAU1 COL24A1 DEFB130B RGPD3 DACH2 CELF2 FANK1 GOLGA3 WDR27 ASMTL ELMO1 KPNA2 ADGRV1 ABCG2 HHAT USP17L7 ERICH6 EYA4 SYN3 ATPAF2 SERPINF2 SYNPR D2HGDH KDM4C CATSPERT FAM194C ASMT LMCD1 TUBB2A ADCY8 AGAP5 ASRGL1 MCF2 PCMT1 LCMT1 CSMD2 PRKCE CDH12 TNFRSF18 RANBP17 PRKCB THSD7B B4GALNT2 PDE6B ACSL5 MUC16 ANKRD31 DSCAM ICAM1 ZNF679 WIPF1 EEA1 ANKDD1B TMC7 SLC15A5 RYK OR8G1 HOMER2 KHK ACSM2B FAM107B ABL2 RFC3 SKAP1 PRLH USP10 ZNF567 SFI1 HHIP NRIP3 PXDN CFAP44 FGD6 TLN2 TIPIN GPR19 NEDD4L CREG2 ADGRA1 TTC23 PEX5L PATE4 SPATA17 SPARCL1 KIFC3 AGAP1 ADGRB1 NEUROG2 FSTL4 STXBP5L SEMA6D ZNF12 ARHGAP26 SLC30A10 THADA RCBTB1 NPAS3 ZNF676 PRKD1 OSBPL10 SLC39A11 KSR1 CTNND2 NWD2 TMEM178B GRIA3 CIMIP6 NF1 GALNT15 RHOT1 SRGAP2B LRRN4 IL3RA SEC23B MAP3K7 UGT2B28 CNTN6 RPRD2 SLC37A3 SRBD1 ZC3H7A RPL17-C18orf32 ANXA4 ARHGEF35 PCDH11X KLHL3 PSG1 GPHN FAF1 KCNJ18 PRSS57 DEFB108B ARFIP1 PEPD ADAMTS17 ANKRD20A1 GALNT14 TMTC1 SLC25A21 GAGE12G LOC389831 KDM1A RARS2 ARIH2 EPB41L3 ACTR3C RAP1GAP2 POTEJ NLRP1 CSNK1G2 ADAMTS14 UNC13B AP3S1 PLPP4 FAM184A FAM13A KCNG2 CCBE1 LMNTD1 CYP2B6 VKORC1L1 PARVB MGST3 SYPL1 SLC20A2 SCN2A FPGT-TNNI3K PAIP2B PLEKHA7 TNFRSF10D SLC9C1 CPB1 MAN1C1 SCNN1A RNF103-CHMP3 CACNA1C PSG7 ADAM28 BABAM2 CNTNAP3 APOBEC3F PDGFA DHRS4L2 FHIT MAGEA1 HACD2 DRC3 TLE4 STAT6 TENM4 GAGE12J PDE7B SCHIP1 GPCPD1 HBZ ACP6 PATJ ADAM10 TET1 ASAH2 HACL1 HPR
